Paper: PMC5043642
Source: Rummagene, which extracts columns of genes from supplementary tables. Genes are given as human symbols even where the study used another organism, and not in the table's order.

Column: pyw033.nxml--Gene_Gene_cluster
Caption: from NOS3, rs4593985 from SLC1A2, and rs17293059 from SYT1 genes were associated with GMR (**Table 4**)  Other genetic variations nominally predicting the gray matter ratio (GMR) in the context of alcohol exposure in the entire study sample (mean ± standard deviation)ADH1A-B-CAKT1CYP2B6GCLCNFE2L2NOS3rs7830 *(intron)SLC1A2SYT1
Genes (7): AKT1 CYP2B6 GCLC NFE2L2 NOS3 SLC1A2 SYT1

Column: pyw033Supplementary_data.docx-0-Gene
Caption: supplementary Table 1
Genes (79): ADH1A ADH1B ADH1C ADH4 ADH5 ADH6 ADH7 AKT1 ARHGEF17 BDNF CAT CCL2 CHRNA1 CHRNA2 CHRNA3 CHRNA4 CHRNA5 CHRNB4 COMT CREB1 CYBA CYP2A6 CYP2B6 CYP2E1 DGKB DGKZ DISC1 DNAJC4 DRD2 GABRA2 GCLC GCLM GDNF GRIN2A GRM7 GSK3B GSR GSTM1 GSTM3 GSTP1 HTR2A KCNA7 LTA MAOA MAOB ME1 NAT2 NFE2L2 NFKB1 NGF NOS1 NOS3 NOX1 NOX4 NQO1 NRXN1 NTF3 PON1 PON2 PPARG RGS2 RHOA SELENOP SLC1A2 SLC1A3 SLC6A3 SLC6A4 SOD1 SOD2 SOD3 SYT1 TOMM40 TRPM2 TRPV4 TTR TXNRD2 UCP1 UCP2 VEGFA
